Paper: PMC8650955 (part 1 of 4)
Gene lists read by software from the paper's tables and supplementary files (Rummagene). Names were converted to human gene symbols, whatever the organism studied; row order is not kept.

Column: 41556_2021_796_MOESM2_ESM.xlsx-Supp_Table_2-Unnamed_7
Caption: We obtained post-mortem lung-tissue specimens from patients with COVID-**1**  Supplementary Table 1. Information on the human lung samples used in this study. Supplementary Table 2. DEGs identified in the RNA-seq analyses, DEPs identified in the proteomics analyses, and all of the proteins identified using mass spectrometry. The DEGs and DEPs were identified using a cutoff of adjusted P < 0.05 and |log2FC| > 1.5. The P values were determined using a Wilcoxon test and adjusted P values using the Benjamini-Hochberg correction. Supplementary Table 3. Transcription factors in DEGs from the RNA-seq and snRNA-seq data. The P values were determined using a Wilcoxon test and adjusted P values using the Benjamini-Hochberg correction. Supplementary Table 4. Marker genes and DEGs of different cell types identified in the snRNA-seq. Marker genes were identified using a cutoff of adjusted P < 0.05 and |logFC| > 0.5. The DEGs were identified using a cutoff of adjusted P < 0.05 and |logFC| > 0.25. The P values were determined using a Wilcoxon test and adjusted P values using the Benjamini-Hochberg correction. Supplementary Table 5. COVID-19- and Control-specific cell-cell interaction pairs. The P values were determined using a Wilcoxon test. Supplementary Table 6. Genes that were differentially expressed between human fibroblasts with constitutive HIF-1α activation or FOXO3 knockdown and control human fibroblasts. The DEGs were identified using a cutoff of adjusted P < 0.05 and |log2FC| > 1.5. The P values were determined using a Wilcoxon test and adjusted P values using the Benjamini–Hochberg correction. Supplementary Table 7. List of primers, siRNAs and probes used in this study. Supplementary Table 8. List of antibodies used in this study
Genes (341): ABCA13, ABHD12B, ACBD7, ACER2, ADAM17, ADGRF1, ADH7, ALDH1L1, ALG10B, AMY1B, ANGPT4, ANGPTL8, ANKRD31, ANKRD36C, AOC1, APAF1, AQP10, AQP2, AQP6, ARL9, ART5, ASAH2, ASAP2, ASTN1, ATF3, ATF6B, AWAT2, B3GALNT2, B3GALT1, B3GNT3, BAG6, BBS10, BGLAP, BHLHA15, BTNL3, C11orf91, C19orf81, C7orf57, CASS4, CCDC190, CCL24, CCN1, CD69, CDCA7L, CDKL5, CEACAM16, CEACAM5, CFAP141, CHL1, CHODL, CHRM2, CHRNA2, CHST4, CIART, CLIC5, CNTF, CNTN3, CNTNAP3, COL10A1, COL17A1, CP, CPA6, CRACD, CRB1, CRYBA4, CRYBG3, CXCL2, CXCL5, CYB5R5, CYP1B1, CYP24A1, CYP2C8, CYP3A7, CYP51A1, DDX11, DDX6, DHRS4L2, DHRS9, DIO3, DKK2, DLG5, DLGAP1, DLGAP5, DNAJC14, DNAJC22, DNAJC6, DSC3, DYNC1LI2, EDA2R, EFR3B, EGFL7, EGR1, EGR2, EHF, ENHO, EPCIP, EPHA3, EPN3, ERN2, ERV3-1, EVPLL, EYA4, FAM13C, FAM187B, FAM43B, FAT2, FCRL1, FDCSP, FGA, FGG, FLG, FOS, FOSB, FOXC2, FOXS1, FPR2, FRRS1, FUT2, FUT6, GALNT9, GCNT4, GDF5, GDF7, GEM, GJB5, GLB1L3, GOLGA8O, GOLGA8Q, GOLGA8R, GP9, GPR12, GPR34, GPR37, GPR75, GPR82, GPR87, GPX2, GRHL3, GRID2, GRM6, H2AC11, H2AC20, H2BC18, HAND1, HAPLN1, HCAR3, HELT, HHLA2, HLA-C, HLA-F, HMGA2, HNF4G, HOXA7, HOXD1, HS6ST2, HSF5, HSPA1B, HTR2A, HTR2B, HTR3C, IGF2BP3, IKZF3, IL33R, IL34, ILK, IMPG1, ITLN1, JPH3, KCNA6, KIAA0408, KIAA0825, KLF4, KLHL11, KLHL4, KLK1, KLK7, KRT15, KRT17, KRTAP5-10, LGALS9C, LHX4, LHX9, LRRC15, LRRC31, LRRC36, MB, METTL24, MGAT2, MICA, MMP1, MMP9, MRO, MS4A2, MTPN, MTUS2, MTX3, MUC13, MUC16, MUC3A, MUC4, MUC5B, MYBPH, MYL4, NANOS3, NBPF20, NCR3LG1, NEK2, NELL1, NEU3, NIPAL1, NLRP6, NMNAT2, NR4A1, NRIP1, NT5C2, NTSR1, OBP2A, P2RX2, P2RY1, PAPPA, PAX5, PCDHA12, PCDHAC1, PCDHAC2, PCDHGA11, PCDHGA12, PCDHGA2, PCDHGA3, PCDHGA6, PCDHGA9, PCDHGB1, PCDHGB2, PCDHGB4, PCDHGB6, PCDHGB7, PCDHGC3, PDK4, PDPR, PGLYRP2, PIK3CG, PKP2, PLA2G4A, PLGLB1, PRG4, PRKAG3, PROM2, PRRT4, PSAPL1, PTCHD4, PTCRA, PTGS2, PTPRH, PTPRZ1, PWWP3B, RAB23, RAPH1, RELL1, RGS1, RGS13, RGS7BP, ROR1, RPS6KA6, RTEL1, RXRB, SACK1A, SAMD15, SCT, SERPINA3, SERPINB5, SERPINE1, SFTA2, SGMS2, SGPP2, SH3BP5, SHISAL1, SHPRH, SIGLEC6, SLC12A1, SLC12A6, SLC28A3, SLC35G5, SLC3A1, SLC4A7, SLCO4C1, SMC4, SMCR8, SOCS3, SPDEF, SPESP1, SPMIP8, SPRN, STAG1, SULT1A4, SUSD5, SYT4, TBC1D14, TCN1, TCP11L2, TENM3, TEX26, THBS1, TIMP4, TLX2, TMC2, TMEM132B, TMEM132D, TMEM178B, TMEM63C, TMPRSS4, TOP2A, TOX3, TRAM1, TRIQK, TSTD2, TTPA, TUBB1, UBE4A, UPK1B, USH1C, USP34, VTCN1, WASHC2C, WDR17, WFIKKN1, XDH, ZBED6, ZCCHC12, ZDBF2, ZDHHC20, ZFP36, ZFP69B, ZGLP1, ZNF157, ZNF224, ZNF366, ZNF699, ZNF705A, ZNF770, ZNF860, ZP3, ZSCAN1

Column: 41556_2021_796_MOESM2_ESM.xlsx-Supp_Table_2-Unnamed_8
Genes (357): ABCA13, ABHD12B, ACBD7, ACER2, ADAM17, ADGRF1, ADH7, ADRA2B, AGBL1, ALDH1L1, ALG10B, AMY1B, ANGPT4, ANGPTL8, ANKRD31, ANKRD36C, AOC1, APAF1, AQP10, AQP2, AQP6, AREG, ARL9, ART5, ASAH2, ASAP2, ASTN1, ATF3, ATF6B, AWAT2, B3GALNT2, B3GALT1, B3GNT3, BAG6, BBS10, BGLAP, BHLHA15, BTNL3, C11orf91, C19orf81, C7orf57, CASS4, CCDC190, CCL24, CCN1, CD69, CDCA7L, CDKL5, CEACAM16, CEACAM5, CFAP141, CHL1, CHODL, CHRM2, CHRNA2, CHST4, CIART, CLIC5, CNTF, CNTN3, CNTNAP3, COL10A1, COL17A1, CP, CPA6, CRACD, CRB1, CRYBA4, CRYBG3, CT45A5, CTAGE8, CXCL2, CXCL5, CYB5R5, CYP1B1, CYP24A1, CYP2C8, CYP3A7, CYP51A1, DDX11, DDX6, DHRS4L2, DHRS9, DIO3, DKK2, DLG5, DLGAP1, DLGAP5, DNAJC14, DNAJC22, DNAJC6, DSC3, DYNC1LI2, EDA2R, EFR3B, EGFL7, EGR1, EGR2, EHF, ENHO, EPCIP, EPHA3, EPN3, ERN2, ERV3-1, EVPLL, EYA4, F8A2, FAM13C, FAM187B, FAM43B, FAT2, FCRL1, FDCSP, FGA, FGG, FLG, FOS, FOSB, FOXC2, FOXS1, FPR2, FRRS1, FUT2, FUT6, GALNT9, GCNT4, GDF5, GDF7, GEM, GJB5, GLB1L3, GOLGA8O, GOLGA8Q, GOLGA8R, GP9, GPR12, GPR34, GPR37, GPR75, GPR82, GPR87, GPX2, GRHL3, GRID2, GRM6, GTF2I, H2AC11, H2AC20, H2BC18, HAND1, HAPLN1, HCAR3, HELT, HHLA2, HLA-C, HLA-F, HMGA2, HNF4G, HOXA7, HOXD1, HS6ST2, HSF5, HSPA1B, HSPB9, HTR2A, HTR2B, HTR3C, IGF2BP3, IKZF3, IL33R, IL34, ILK, IMPG1, ITLN1, JPH3, KCNA6, KIAA0408, KIAA0825, KLF4, KLHL11, KLHL4, KLK1, KLK7, KRT15, KRT17, KRTAP5-10, LGALS9C, LHX4, LHX9, LILRA3, LRRC15, LRRC31, LRRC36, MACF1, MB, METTL24, MGAT2, MICA, MICAL2, MMP1, MMP9, MRO, MS4A2, MTPN, MTUS2, MTX3, MUC13, MUC16, MUC3A, MUC4, MUC5B, MYBPH, MYL4, NANOS3, NBPF8, NCR3LG1, NEK2, NELL1, NEU3, NIPAL1, NLRP6, NMNAT2, NR4A1, NRIP1, NT5C2, NTSR1, OBP2A, P2RX2, P2RY1, PALM2AKAP2, PAPPA, PAX5, PCDHA12, PCDHAC1, PCDHAC2, PCDHGA11, PCDHGA12, PCDHGA2, PCDHGA3, PCDHGA6, PCDHGA9, PCDHGB1, PCDHGB2, PCDHGB4, PCDHGB6, PCDHGB7, PCDHGC3, PDK4, PDPR, PGLYRP2, PIK3CG, PKP2, PLA2G4A, PLGLB1, PRG4, PRKAG3, PROM2, PRRT4, PSAPL1, PTCHD4, PTCRA, PTGS2, PTPRH, PTPRZ1, PWWP3B, RAB23, RAPH1, RASL10B, RELL1, RGS1, RGS13, RGS7BP, ROR1, RPS6KA6, RTEL1, RXRB, SACK1A, SAMD15, SCT, SCX, SERPINA3, SERPINB5, SERPINE1, SFTA2, SGMS2, SGPP2, SH3BP5, SHISAL1, SHPRH, SIGLEC6, SLC12A1, SLC12A6, SLC28A3, SLC35G5, SLC3A1, SLC4A7, SLCO4C1, SMC4, SMCR8, SOCS3, SOCS7, SPDEF, SPESP1, SPMIP8, SPRN, STAG1, SULT1A4, SUSD5, SYT4, TBC1D14, TCN1, TCP11L2, TENM3, TEX26, THBS1, TIMP4, TLX2, TMC2, TMEM132B, TMEM132D, TMEM178B, TMEM63C, TMPRSS4, TOP2A, TOX3, TRAM1, TRIQK, TSTD2, TTPA, TUBB1, UBE4A, UPK1B, USH1C, USP34, VTCN1, WASHC2C, WDR17, WFIKKN1, XDH, ZBED6, ZCCHC12, ZDBF2, ZDHHC20, ZFP36, ZFP69B, ZGLP1, ZNF157, ZNF224, ZNF366, ZNF699, ZNF705A, ZNF727, ZNF770, ZNF860, ZP3, ZSCAN1

Column: 41556_2021_796_MOESM2_ESM.xlsx-Supp_Table_2-Unnamed_15
Genes (2278): AAK1, AARS1, AASS, AATF, ABAT, ABCA8, ABCD1, ABHD12, ABI2, ABI3, ABI3BP, ABLIM1, ACAD9, ACADS, ACADSB, ACAN, ACBD5, ACE, ACLY, ACO1, ACO2, ACOT1, ACOT13, ACP1, ACP2, ACP3, ACP6, ACSF2, ACSL3, ACSL4, ACSS1, ACSS2, ACTB, ACTBL2, ACTN1, ACTN4, ACTR10, ACY1, ACYP1, ACYP2, ADD1, ADD3, ADGRE5, ADH1B, ADH4, ADH5, ADH7, ADI1, ADISSP, ADPGK, AFDN, AGA, AGER, AGO1, AGO2, AGR2, AGR3, AGT, AGTRAP, AGXT, AHCY, AHCYL2, AHNAK, AHNAK2, AHSG, AIF1, AIFM1, AIMP1, AIMP2, AIP, AK2, AK3, AK4, AKAP12, AKR1C1, ALAD, ALCAM, ALDH16A1, ALDH1A1, ALDH1A2, ALDH1A3, ALDH3A2, ALDH3B1, ALDH6A1, ALDH7A1, ALDH9A1, ALG11, ALG5, ALOX15, ALOX15B, ALOX5, ALOX5AP, ALPL, ALYREF, ANG, ANGPTL2, ANK1, ANK2, ANK3, ANKS1A, ANP32A, ANP32B, ANP32E, ANPEP, ANXA8L1, AOC3, AP1B1, AP1G1, AP1S1, AP1S2, AP2A1, AP2A2, AP2B1, AP3B1, AP3S1, APBB1IP, APEH, APEX1, APOA1, APOA2, APOA4, APOB, APOBR, APOC3, APOL2, APOOL, APP, APPL1, AQP4, ARF4, ARF5, ARFGAP1, ARFGAP3, ARG1, ARHGAP15, ARHGAP17, ARHGAP18, ARHGAP30, ARHGDIB, ARHGEF1, ARHGEF6, ARL6IP4, ARMC6, ARPC1A, ARPC3, ARPC4, ARPC5, ARPC5L, ARPIN, ARRB2, ARSA, ARSB, ASAH1, ASAP1, ASMTL, ASPH, ASPSCR1, ASRGL1, ATIC, ATP1A1, ATP1B1, ATP1B3, ATP2A2, ATP2A3, ATP2B1, ATP2B4, ATP5F1C, ATP5F1D, ATP5ME, ATP5PF, ATP6AP1, ATP6V1C1, ATP6V1D, ATP6V1E1, ATP6V1F, ATP6V1G1, ATP8A1, ATPAF2, ATRN, ATXN10, ATXN2L, AVEN, AZU1, B4GALT6, BABAM1, BAD, BAG1, BAG5, BAG6, BAIAP2L1, BANF1, BASP1, BAX, BCAM, BCAP31, BCAT1, BCCIP, BCKDHA, BCL2L1, BCL2L13, BCLAF1, BCR, BDH1, BHMT, BIN2, BKGD, BLMH, BLOC1S2, BLOC1S3, BLOC1S5, BNIP1, BOLA2, BPI, BPIFB1, BPNT2, BRI3BP, BROX, BSG, BST1, BTF3, BTF3L4, BTK, BTN3A3, BUD31, BZW2, C11orf98, C12orf57, C15orf40, C19orf33, C1QB, C1QBP, C1R, C1orf116, C1orf198, C3, C4A, C4B, C5, C7, CA13, CA4, CACHD1, CACNA2D1, CACYBP, CALCRL, CALR, CALU, CAND1, CANX, CAP2, CAPN1, CAPN2, CAPZA1, CARD16, CARD19, CARM1, CASP3, CAST, CAV1, CAV2, CAVIN1, CAVIN2, CAVIN3, CBFB, CBX1, CBX5, CCAR2, CCDC12, CCDC124, CCDC134, CCDC22, CCDC25, CCDC43, CCDC47, CCDC50, CCDC51, CCDC90B, CCL18, CCL21, CCRL2, CCT5, CCT7, CD14, CD151, CD163, CD177, CD209, CD248, CD300LG, CD302, CD33, CD36, CD38, CD40, CD44, CD48, CD63, CD68, CD84, CDC37, CDC42BPB, CDC42EP1, CDH11, CDH13, CDH5, CDK5, CDV3, CEACAM5, CEBPB, CEP170, CEP41, CES1, CETN2, CETN3, CFAP20, CFHR3, CFI, CFL1, CFP, CGN, CGNL1, CHCHD3, CHCHD6, CHD2, CHD4, CHI3L1, CHIT1, CHKB, CHLSN, CHMP1A, CHMP1B, CHMP2A, CHMP2B, CHMP4B, CHMP5, CHORDC1, CHP1, CHST14, CIAO2A, CIAO2B, CIC, CILP, CIRBP, CKAP4, CKB, CLASP2, CLDN18, CLDND1, CLEC14A, CLEC3B, CLIC3, CLIC5, CLIC6, CLPP, CLPTM1, CLTC, CLYBL, CMPK1, CMPK2, CNBP, CNOT12, CNOT9, CNPY2, CNPY3, CNPY4, CNTN1, COA3, COA4, COA6, COASY, COBLL1, COL12A1, COL14A1, COL15A1, COL1A1, COL1A2, COL3A1, COL5A1, COL5A2, COL6A1, COL6A2, COL6A3, COL6A5, COL6A6, COL8A1, COLEC12, COMMD10, COMMD6, COMMD8, COMMD9, COPA, COPB1, COPB2, COPE, COPG1, COPS2, COPZ1, COPZ2, COQ9, CORO7, COX11, COX20, COX4I1, COX5A, COX6B1, COX7A2, COX7A2L, COX7C, COXFA4, CPB2, CPM, CPNE3, CPOX, CPQ, CPT1A, CPVL, CRABP2, CRELD2, CROCC, CRP, CRTAC1, CRTAP, CRYBG1, CSE1L, CSNK1D, CSNK2B, CST3, CSTA, CSTB, CSTF2T, CTBP1, CTBP2, CTBS, CTH, CTNNA1, CTNNB1, CTNNBIP1, CTNND1, CTPS2, CTSA, CTSB, CTSC, CTSD, CTSG, CTSH, CTSS, CTSZ, CUL2, CUL3, CUL4A, CUL4B, CUL5, CUTA, CWF19L2, CXADR, CYB5R2, CYB5R4, CYBB, CYBRD1, CYCS, CYFIP1, CYLD, CYP27A1, CYP2S1, CYRIA, CYRIB, DAB2IP, DAD1, DAPK1, DBI, DCAF8, DCPH1, DCPS, DCTD, DCTN1, DCTN4, DCTPP1, DDA1, DDAH2, DDB1, DDI2, DDR2, DDRGK1, DDX1, DDX17, DDX21, DDX39A, DDX6, DEF6, DEFA3, DEFA4, DEK, DENR, DERL1, DFFA, DGKA, DGLUCY, DHCR7, DHODH, DHX15, DHX36, DHX9, DIABLO, DIAPH1, DKC1, DKK3, DLAT, DLG1, DLG3, DMBT1, DMD, DNAH5, DNAJA1, DNAJA3, DNAJB1, DNAJB11, DNAJB12, DNAJB4, DNAJC1, DNAJC3, DNAJC5, DNAJC7, DNAJC9, DNASE2, DNM1L, DNM2, DNPEP, DNPH1, DNTTIP2, DOCK2, DPCD, DPP4, DPP7, DPP9, DPT, DPYSL2, DPYSL3, DR1, DRAP1, DSP, DTD1, DUOXA1, DUSP23, DUSP3, DUT, DYNLRB2, EBNA1BP2, ECE1, ECHDC3, ECI1, EDF1, EEF1B2, EEF1D, EEF1E1, EFHD2, EFNB1, EFR3A, EFTUD2, EGLN1, EHD1, EHD2, EHD3, EHD4, EIF1, EIF1AX, EIF1B, EIF2B1, EIF2B5, EIF2S1, EIF2S2, EIF3H, EIF3I, EIF3J, EIF3K, EIF4A1, EIF4A2, EIF4A3, EIF4B, EIF4E, EIF4EBP1, EIF4G1, EIF4G2, EIF4H, EIF5A, EIF5B, ELANE, ELAPOR2, ELMO1, ELOC, EMB, EMC1, EMC2, EMC7, EMILIN1, EML1, EML2, EML3, EML4, ENDOD1, ENG, ENO1, ENO3, EOGT, EPB41, EPB41L1, EPB41L2, EPB41L5, EPB42, EPCAM, EPDR1, EPHX1, EPN1, EPN2, EPPK1, EPS15, EPS15L1, EPS8L2, EPX, ERC1, ERCC2, ERGIC3, ERH, ERLEC1, ERLIN1, ERMP1, ERO1A, ERP29, ERP44, ESD, ESYT1, ESYT2, ETF1, ETFA, EVI2B, EVPL, EXOC2, EXOC3, EXOC4, EXOC7, EXOC8, EXOSC1, EXOSC6, F11, F3, FABP1, FABP3, FAM107B, FAM114A1, FAM120A, FAM177A1, FAM234A, FAM3C, FAP, FARP1, FARSB, FAS, FASN, FBL, FBLN2, FBN1, FBXO30, FBXO4, FCER1G, FCGR1A, FCGR2A, FCGR3B, FCGRT, FEN1, FERMT2, FGD5, FGL2, FGR, FHIP2A, FHL1, FHL5, FHOD1, FIP1L1, FKBP10, FKBP11, FKBP2, FKBP3, FKBP5, FKBP7, FKBP9, FLII, FLNA, FLNB, FLNC, FLOT1, FLOT2, FLRT3, FMC1, FMNL1, FNDC3A, FOLR2, FRMPD1, FSCN1, FTH1, FTL, FTSJ3, FUBP3, FUCA1, FUS, FXN, FYB1, FYCO1, G3BP2, GAA, GALC, GALK1, GALNT1, GALNT2, GALNT5, GALNT7, GALT, GAPDH, GAPVD1, GATAD2A, GATAD2B, GBA1, GBA3, GBE1, GCA, GCC1, GCHFR, GCLC, GCN1, GDF15, GFER, GGA2, GGCT, GGCX, GGH, GGPS1, GGT5, GHDC, GHITM, GID8, GIMAP4, GIMAP5, GIMAP8, GLB1, GLDC, GLG1, GLRX, GLTP, GLUL, GLYR1, GM2A, GMFB, GMFG, GMPPB, GMPR, GMPS, GNA11, GNA13, GNAI1, GNAQ, GNAS, GNB1, GNB2, GNG11, GNL1, GNL3, GNPNAT1, GNS, GOLGA3, GOLGA5, GOLIM4, GOLM1, GOLM2, GOLPH3, GOLPH3L, GOPC, GPC1, GPC4, GPC6, GPD1, GPD1L, GPD2, GPR107, GPR108, GPRC5A, GPS1, GPS2, GPX7, GRK5, GRN, GRPEL1, GSK3A, GSK3B, GSN, GSR, GSS, GSTA2, GSTM2, GSTM5, GTF2F1, GTF2F2, GTF2I, GTF3C4, GTPBP4, GUCY1A2, GUCY1B1, GULP1, GYG1, GZMA, GZMB, GZMK, H1-10, H1-5, H2BC18, H2BC21, H3C1, H6PD, HACD3, HACL2, HADHA, HAT1, HBG2, HCCS, HCFC1, HCK, HCLS1, HDDC2, HDDC3, HDGF, HECTD3, HEXA, HEXB, HGFAC, HIBCH, HID1, HIF1AN, HIGD1A, HIP1, HK1, HLA-C, HLA-DMB, HLA-DPB1, HLA-DRB3, HLA-E, HM13, HMBS, HMGA1, HMGB2, HMGB3, HMGN1, HMGN5, HMOX1, HMOX2, HNMT, HNRNPAB, HNRNPC, HNRNPD, HNRNPLL, HNRNPM, HNRNPU, HNRNPUL1, HOGA1, HOMER2, HOOK3, HP, HPF1, HPGD, HPGDS, HRG, HS2ST1, HSD11B1, HSD17B10, HSD17B11, HSDL2, HSP90AB1, HSP90B1, HSPA12A, HSPA12B, HSPA14, HSPA5, HSPA9, HSPB6, HSPB7, HSPD1, HSPE1, HTATIP2, HTATSF1, HTRA1, HYDIN, HYI, HYOU1, HYPK, IARS2, ICAM1, ICAM3, IDH1, IDH2, IDH3B, IDI1, IDUA, IFI30, IFI35, IFIT1, IFITM1, IFT81, IGBP1, IGF2R, IGFALS, IGFBP2, IGFBP7, IGSF6, IK, IKBIP, IL18, IL1R1, IL1RAP, IL3RA, ILK, IMPACT, IMPDH2, INF2, INMT, INO80D, IPO5, IQGAP1, IQGAP2, IRF3, ISCU, ISG20, ISLR, ISOC1, ISY1, ISYNA1, ITGA3, ITGA4, ITGA5, ITGA9, ITGAL, ITGAM, ITGAV, ITGAX, ITGB2, ITGB3, ITGB5, ITGB6, ITIH1, ITIH2, ITPA, ITSN2, IWS1, JAK1, JAML, JCAD, JMJD7, JPT1, JUP, KANK2, KANK3, KARS1, KAT6B, KCTD12, KDELR1, KDM3B, KGD4, KHK, KHSRP, KIAA0513, KIAA1143, KIAA1217, KIF13A, KIF13B, KIF2A, KIRREL1, KLC4, KLHDC4, KPNA3, KPNA4, KPNA6, KPNB1, KRI1, KRT14, KRT17, KRT24, KRT34, KRT4, KRT6A, KRT8, KTN1, KYNU, LACTB, LACTB2, LAGE3, LAIR1, LAMA2, LAMA3, LAMA5, LAMB1, LAMB2, LAMB3, LAMP2, LAMP3, LAMTOR4, LAMTOR5, LANCL1, LARP7, LARS1, LBH, LBP, LBR, LCLAT1, LCMT1, LCN2, LCP2, LDAH, LENG1, LETM1, LGALS3BP, LGALS9, LGALSL, LGMN, LILRB2, LILRB5, LIMCH1, LIMD1, LIMS1, LIMS3, LIPA, LLGL2, LMAN2, LMCD1, LMF1, LMNB2, LMO7, LNPEP, LNPK, LPAR1, LPP, LRG1, LRP1, LRP2, LRPAP1, LRPPRC, LRRC47, LRRC57, LRRC59, LRRFIP1, LRRFIP2, LSM14B, LSM2, LSM3, LSM5, LSM6, LSM7, LSM8, LSP1, LSS, LTA4H, LTB4R, LTBP1, LTF, LUC7L, LUC7L2, LUC7L3, LXN, LYAR, LYN, LYPLA1, LYZ, LZTFL1, M6PR, MACF1, MAGED2, MAGOH, MAGOHB, MAL2, MAN2A1, MAN2B1, MANBA, MANBAL, MANF, MAOB, MAP1LC3B2, MAP1S, MAP2, MAP2K5, MAP4, MAPK3, MAPKAPK3, MARCKSL1, MARCO, MARK2, MARK3, MASP1, MAT2A, MAT2B, MAVS, MAX, MBD2, MBNL1, MCEE, MCEMP1, MCFD2, MCM2, MCM3, MCM5, MCOLN1, MCU, MDK, ME1, ME2, MECP2, MEMO1, MESD, METAP2, MFAP1, MFAP4, MFF, MFGE8, MFN2, MGAT2, MGMT, MGST1, MGST2, MGST3, MIA2, MICAL1, MIEN1, MINDY2, MINDY3, MINDY4, MIPEP, MISP, MIX23, MKLN1, MLEC, MLYCD, MMAA, MMAB, MME, MMP14, MMP2, MMP23B, MMP24OS, MMP8, MMP9, MMRN2, MMUT, MNDA, MOB3A, MOCS2, MOGS, MOXD1, MPC2, MPO, MPRIP, MPZL1, MRAS, MRC1, MRC2, MRGPRF, MRPL1, MRPL11, MRPL12, MRPL14, MRPL15, MRPL20, MRPL22, MRPL24, MRPL27, MRPL47, MRPL48, MRPL54, MRPL58, MRPL9, MRPS15, MRPS18A, MRPS18B, MRPS22, MRPS27, MRPS30, MRPS35, MRPS5, MRPS7, MRPS9, MRRF, MRTO4, MSR1, MSRA, MT-ATP8, MT-CO2, MT1E, MT1X, MT2A, MTA2, MTARC2, MTCH1, MTDH, MTFR1L, MTHFD1, MTPN, MTX3, MUC1, MUC5B, MVB12A, MVB12B, MVP, MXRA5, MYCBP, MYDGF, MYH10, MYH11, MYH14, MYH9, MYL12B, MYLK, MYO18A, MYO1B, MYO1C, MYO1D, MYO1E, MYO6, MYOF, MYOZ1, MZB1, NAA10, NAA35, NAA50, NACA, NAE1, NAGA, NAMPT, NANS, NAPRT, NAPSA, NASP, NAT1, NAXD, NCAM2, NCBP2, NCF2, NCF4, NCKAP1, NCSTN, NDE1, NDRG1, NDRG2, NDUFA12, NDUFA6, NDUFA8, NDUFAF2, NDUFAF3, NDUFAF4, NDUFB1, NDUFB10, NDUFB4, NDUFB5, NDUFB6, NDUFB7, NDUFS1, NDUFS3, NDUFS4, NDUFS5, NDUFS6, NDUFS8, NEBL, NEDD8, NEK7, NEK9, NELFE, NENF, NEO1, NES, NEXN, NFIA, NGDN, NHERF1, NHERF2, NHLRC2, NHP2, NIBAN1, NIBAN2, NID1, NID2, NIFK, NIPBL, NIPSNAP1, NIPSNAP3A, NMD3, NME1, NME2, NMI, NNMT, NNT, NOB1, NOC2L, NOD1, NOLC1, NOP2, NOSTRIN, NOTCH3, NPC2, NPEPL1, NPEPPS, NPM1, NPTN, NQO2, NR3C1, NRDC, NRP2, NSF, NSMCE3, NSUN2, NT5E, NTPCR, NUCB1, NUCB2, NUCKS1, NUDC, NUDCD1, NUDT1, NUDT2, NUDT21, NUDT4B, NUDT5, NUFIP2, NUMA1, NUMB, NUP107, NUP133, NUP210, NUP214, NUP58, NUP88, NUP93, NUSAP1, OCIAD2, OCLN, OCRL, ODAD3, ODAD4, OGDH, OGFR, OGN, OLFML1, OLFML3, ORM1, ORM2, OSBPL1A, OSBPL8, OSTF1, OTUD4, OXA1L, P2RX4, P3H1, P4HA1, P4HA2, PACS1, PACSIN2, PADI2, PAFAH1B1, PAG1, PAIP1, PAK1, PALD1, PALLD, PALM, PALM2AKAP2, PAMR1, PAPLN, PAPPA, PAPSS1, PAPSS2, PARP9, PARVA, PARVG, PATJ, PATL1, PBDC1, PC, PCDH11X, PCGF1, PCK2, PCM1, PCNA, PCOLCE, PCTP, PCYOX1, PCYT1A, PDAP1, PDCD4, PDCD5, PDCD6, PDCD6IP, PDIA4, PDIA6, PDLIM2, PDLIM3, PDLIM5, PDLIM7, PDS5A, PDS5B, PEAK1, PELO, PES1, PEX14, PEX19, PFDN1, PFDN2, PFDN5, PFKFB2, PFKL, PFKM, PFKP, PFN1, PFN2, PGAM1, PGAM5, PGAP6, PGLYRP1, PGLYRP2, PGM1, PGM3, PGM5, PGP, PGRMC1, PGRMC2, PHAX, PHF3, PHLDB1, PHPT1, PHYHD1, PI4KA, PIGT, PIN4, PKLR, PKN1, PKN2, PKP3, PKP4, PLA2G15, PLA2G2A, PLAT, PLAU, PLBD1, PLBD2, PLCD1, PLCG1, PLCG2, PLCH1, PLD3, PLEC, PLEK, PLEKHF1, PLEKHG2, PLG, PLIN2, PLIN3, PLOD1, PLOD2, PLP2, PLPBP, PLPP1, PLPP3, PLTP, PLVAP, PLXDC2, PML, PMPCA, PNN, PNPO, PODN, POFUT1, POGLUT3, POLDIP3, POLE3, POLR2B, POLR2H, POLR2I, POLR3B, PON2, PON3, POR, POSTN, PPA1, PPA2, PPFIBP1, PPIB, PPIC, PPIF, PPIL1, PPIL3, PPL, PPM1B, PPM1F, PPP1R11, PPP1R12B, PPP1R12C, PPP1R14B, PPP1R2, PPP2R1A, PPP2R3A, PPP2R5A, PPP2R5D, PPP2R5E, PPP3CB, PPP4R2, PPP6R1, PPP6R3, PPT1, PRAF2, PRAM1, PRCP, PRF1, PRG4, PRKAB2, PRKAR2B, PRKCB, PRKCSH, PRKG1, PRMT1, PRMT5, PRNP, PROCR, PRP4K, PRPF19, PRPF38B, PRPF6, PRPF8, PRPS1, PRR12, PRR15, PRRC2C, PRSS23, PRTN3, PRX, PSAP, PSAT1, PSEN1, PSMA1, PSMA2, PSMA3, PSMA6, PSMA7, PSMB10, PSMB3, PSMB4, PSMB8, PSMC3, PSMD1, PSMD10, PSMD14, PSMD2, PSMD4, PSMD5, PSMD7, PSMD8, PSMD9, PSME3, PSME3IP1, PSMF1, PSMG1, PSMG2, PSTPIP1, PTBP2, PTGDS, PTGES2, PTGES3, PTGFRN, PTGIS, PTK2, PTK7, PTMA, PTPN11, PTPN18, PTPN2, PTPRC, PTPRJ, PTRH2, PUS1, PWP1, PXDN, PXN, PYCARD, PYGB, PYGM, PYM1, PZP, QKI, QPRT, RAB11FIP5, RAB18, RAB1A, RAB23, RAB2A, RAB31, RAB32, RAB43, RAB44, RAB4B, RAB5A, RAB6D, RAB8B, RABEP1, RABGGTA, RABIF, RABL3, RABL6, RAD50, RAE1, RALA, RALGAPB, RAMP3, RANBP1, RANBP2, RANBP3, RAP2B, RAPGEF2, RARRES2, RARS1, RASA1, RASIP1, RBBP7, RBBP9, RBCK1, RBM12, RBM14, RBM15, RBM25, RBM26, RBM28, RBM3, RBM34, RBM4, RBM47, RBM8A, RBMX2, RBX1, RCC1, RCN1, RCN2, RCN3, RCSD1, RDH11, RDH13, RDX, RELA, REPS2, RETN, REXO2, RFTN1, RGS10, RGS19, RGS3, RHOF, RIC8A, RIDA, RIGI, RIMOC1, RMDN1, RMDN3, RNASE1, RNASE2, RNASE3, RNASEH2A, RNASEH2C, RNASET2, RNF181, RNF212, RNF213, RNF40, RNF7, RNH1, RNMT, RNPEP, RNPS1, RO60, ROCK1, ROCK2, RPA1, RPA2, RPIA, RPL10, RPL11, RPL13, RPL13A, RPL15, RPL18, RPL18A, RPL19, RPL21, RPL22, RPL23, RPL24, RPL26, RPL26L1, RPL27, RPL27A, RPL28, RPL29, RPL3, RPL31, RPL32, RPL34, RPL35A, RPL36, RPL36A, RPL36AL, RPL37A, RPL38, RPL5, RPL7, RPL9, RPLP1, RPLP2, RPS10, RPS11, RPS12, RPS14, RPS15, RPS15A, RPS16, RPS17, RPS18, RPS19, RPS20, RPS21, RPS23, RPS24, RPS25, RPS27A, RPS27L, RPS28, RPS29, RPS3A, RPS5, RPS6, RPS6KA3, RPS7, RPS8, RPS9, RPSA, RRAS, RRAS2, RRBP1, RRM2B, RRP1, RRP9, RSF1, RSL1D1, RTF1, RTF2, RTN1, RUFY1, RUSF1, RWDD1, S100A11, S100A12, S100A14, S100A16, S100A2, S100A8, S100A9, S100P, SAA1, SAA4, SACM1L, SAMD9L, SAMM50, SAMSN1, SAP18, SAP30BP, SAR1A, SARS1, SART1, SART3, SASH3, SCAMP1, SCAMP2, SCAMP3, SCARB2, SCARF2, SCEL, SCFD1, SCLY, SCN7A, SCO1, SCO2, SCP2, SCPEP1, SCRIB, SCRN2, SCYL1, SDC4, SDCBP, SDF2L1, SDHA, SDHAF4, SDR16C5, SDR39U1, SEC11C, SEC13, SEC23A, SEC23B, SEC23IP, SEC24C, SEC31A, SEC61B, SEC61G, SEC62, SEC63, SEH1L, SEL1L, SELENBP1, SELENOF, SELENOH, SELENOS, SEPTIN1, SEPTIN10, SEPTIN2, SEPTIN9, SERBP1, SERINC1, SERINC3, SERPINA1, SERPINA3, SERPINA4, SERPINA5, SERPINB1, SERPINB10, SERPINB4, SERPINB6, SERPINB8, SERPINB9, SERPIND1, SERPINE1, SERPINF2, SERPING1, SERPINH1, SESTD1, SET, SF1, SF3A1, SF3A2, SF3A3, SF3B1, SF3B3, SF3B5, SF3B6, SFN, SFPQ, SFTPB, SFTPD, SFXN1, SGCD, SGCE, SGTA, SGTB, SH3BGRL, SH3BGRL3, SH3BP5L, SH3D19, SH3GLB2, SHANK3, SHMT2, SHROOM4, SIAE, SIGLEC1, SIGLEC5, SIGLEC7, SIGLEC9, SIKE1, SIRPA, SIRT2, SKAP2, SKIC3, SKP1, SLAIN2, SLC12A7, SLC15A4, SLC16A3, SLC17A5, SLC1A5, SLC25A12, SLC25A20, SLC25A22, SLC25A3, SLC25A37, SLC25A4, SLC27A3, SLC29A1, SLC2A1, SLC2A3, SLC34A2, SLC38A10, SLC38A7, SLC3A2, SLC44A1, SLC44A2, SLC4A1, SLC6A14, SLC6A4, SLFN5, SLIRP, SLIT1, SLTM, SMAP2, SMARCA2, SMARCA4, SMARCA5, SMARCC2, SMC1A, SMC3, SMIM12, SMPDL3B, SMTN, SMU1, SMURF2, SNAP29, SNAPIN, SNCG, SNRNP200, SNRNP70, SNRPA1, SNRPB2, SNRPD1, SNRPD2, SNRPF, SNTB1, SNTB2, SNU13, SNX14, SNX30, SNX9, SOD2, SOD3, SON, SORBS1, SORBS2, SORBS3, SORL1, SORT1, SP100, SP110, SPAG7, SPARC, SPARCL1, SPATA18, SPCS2, SPCS3, SPECC1L, SPN, SPPL2A, SPRYD4, SPTA1, SPTAN1, SPTB, SPTBN1, SQOR, SQSTM1, SRC, SREK1, SRGN, SRI, SRM, SRP19, SRP72, SRP9, SRPRB, SRPX, SRR, SRRM1, SRSF1, SRSF10, SRSF11, SRSF2, SRSF5, SRSF6, SRSF7, SRSF9, SSB, SSBP1, SSC5D, SSH3, SSPN, SSR1, SSR3, SSR4, SSU72, ST3GAL1, ST3GAL4, STAB1, STARD3NL, STAT3, STAT5A, STAT5B, STAT6, STEAP4, STIM1, STIP1, STK24, STMN1, STN1, STOML2, STRN4, STS, STX11, STX17, STX4, STX5, STX8, STXBP1, STXBP2, STXBP3, STXBP6, SUB1, SUGP2, SULF1, SULT1A1, SULT2B1, SUMF1, SUMO1, SUN1, SUN2, SUPT5H, SURF4, SURF6, SUSD2, SVIL, SVIP, SYN1, SYNJ2BP, SYNM, SYNPO, SYNPO2, SYPL1, SZRD1, TACC1, TAF15, TANK, TAP1, TAP2, TBC1D15, TBC1D17, TBC1D5, TBCA, TBCEL, TBK1, TCEAL3, TCEAL4, TECR, TES, TEX264, TFPI, TFRC, TGFB1, TGFB1I1, TGM2, TGOLN2, THBD, THBS1, THBS2, THOP1, THRAP3, THSD4, THUMPD1, THY1, THYN1, TIA1, TIGAR, TIMCC, TIMM10, TIMM13, TIMM44, TIMM50, TIMM8A, TIMM8B, TIMM9, TIMMDC1, TIMP1, TIMP2, TJAP1, TJP1, TJP2, TK2, TKFC, TLE3, TLN1, TLN2, TLR2, TMC4, TMCO1, TMED1, TMED10, TMED2, TMED4, TMED5, TMEM106B, TMEM109, TMEM11, TMEM131L, TMEM164, TMEM165, TMEM205, TMEM245, TMEM43, TMEM63B, TMEM65, TMEM70, TMEM87B, TMEM9B, TMF1, TMLHE, TMOD1, TMOD2, TMX1, TMX4, TNC, TNFAIP8, TNFSF10, TNFSF12, TNPO1, TNS1, TNS2, TNS3, TNXB, TOM1L2, TOMM20, TOMM22, TOP1, TOR1AIP2, TOR1B, TPD52L2, TPMT, TPP1, TPP2, TPPP, TPR, TPRN, TPSB2, TPT1, TRA2A, TRA2B, TRABD, TRAM1, TRAP1, TRAPPC14, TRAPPC3, TRIAP1, TRIM21, TRIM25, TRIM28, TRIOBP, TRIP6, TRIR, TRMT10C, TRMT112, TSC22D1, TSEN15, TSFM, TSLIG2, TSLIG3A, TSPAN3, TSPAN31, TSPAN6, TSPAN7, TST, TTC1, TTLL12, TTR, TUBA1C, TUBG1, TXN, TXNDC17, TXNDC9, TYW5, UACA, UBA1, UBA3, UBA6, UBA7, UBE2D2, UBE2I, UBE2K, UBE2L3, UBE2Q2, UBE2R2, UBE2V1, UBE2V2, UBL5, UBLCP1, UBQLN1, UCHL1, UCHL3, UFM1, UMAD1, UNC119B, UNC13D, UNC45A, UNK, UPF1, UPP1, UQCC1, UQCR10, UQCRB, UQCRFS1, UQCRH, UQCRQ, UROD, USE1, USP5, USP7, UTRN, UTY, UVRAG, UXS1, VAC14, VAMP4, VAMP8, VAPA, VARS1, VASN, VASP, VAT1, VBP1, VCAM1, VCAN, VCL, VCP, VDAC1, VDAC3, VHL, VIRMA, VPS16, VPS35, VPS37B, VPS51, VRK1, VSIG4, VSIR, VTI1B, VWA5A, WAC, WASF2, WASHC2A, WASHC3, WASHC4, WDCP, WDFY1, WDR59, WDR77, WFDC2, WFS1, WIPI1, WNK1, WTAP, XPNPEP1, XPO7, XRCC5, YAP1, YARS1, YBX1, YBX3, YES1, YIPF1, YIPF6, YY1, ZAP70, ZC3H15, ZC3H18, ZC3HAV1, ZFP91, ZNF185, ZNF219, ZNF280D, ZNF428, ZNF512, ZPR1, ZRANB2, ZSCAN18, ZYX
